Gene lists read by software from the paper's tables and supplementary files (Rummagene). Names were converted to human gene symbols, whatever the organism studied; row order is not kept.

Genes (92): RPL10, RPL10L, RPS27A, RPS17, RPS15, RPL12, RPL23A, RPS3, RPS16, RPL6, RPL28, RPS23, RPS25, RPL26, RPL21, RPL10A, RPL23, RPS4Y1, RPL22L1, RPS8, RPS9, RPL5, RPL35, PELO, RPL32, RPL13, RPL17, RPS7, RPS28, NEMF, RPL7L1, RPL7A, RPL30, HBS1L, RPS10, RPS27, RPL3L, RPSA, RPL24, RPL34, RPL19, ZNF598, RPL4, RPL27, RPS26, RPL39L, RPL14, RACK1, RPL36AL, RPS18, RPS14, RPL38, RPS6, RPS29, RPL41, RPL36A, RPL37, RPS19, RPL29, RPL8, RPL27A, RPS27L, RPL18, RPL36, RPS11, LTN1, RPS12, RPL13A, RPS24, RPS5, RPL15, RPL35A, RPS3A, RPS4X, RPLP0, RPL26L1, RPS20, RPL7, RPS13, RPL3, RPS21, RPL39, RPS2, RPLP1, RPS15A, RPL37A, RPL31, RPL22, RPL18A, RPL9, RPLP2, RPL11
Column: ncomms16056-s4.csv--Supplementary_Data_3_Transcript_abundance_of_ZNF598_ribosomal_proteins_and_genes_involved_in_the_RQC_pathway
Caption: Supplementary Data 3

Paper: PMC5504347
